Gene lists read by software from the paper's tables and supplementary files (Rummagene). Names were converted to human gene symbols, whatever the organism studied; row order is not kept.

Genes (9): CCND1, MYC, SOX2, CYP26A1, WIF1, CTNNB1, PROM1, GAPDH, POU5F1
Column: 12885_2021_8967_MOESM1_ESM.docx-0-Gene_name
Caption: Additional file 1

Genes (164): FABP1, RASIP1, SOCS2, SLC1A4, ADH1A, ALOXE3, C4orf36, UGT2B10, TUBE1, CA9, ALDH1L2, ADHFE1, IGFBP6, SERPINE1, DLK2, PRELID3A, NKX2-8, COX7B2, H3C14, CCN1, RBP1, C17orf113, FBXL16, DNAH12, ERN1, IL20RB, NIBAN1, ATF3, INHBE, TGFB2, SMOX, MAP1B, MX1, TRIM36, ZSCAN18, FOSL1, SESN2, DDIT3, VGF, JAG1, BEST1, TDO2, DQX1, PURG, PHLDA1, AKNA, LPXN, ST6GAL1, SLC3A2, PDZD4, ARHGAP9, CERS1, ADAP1, BBC3, CPEB1, FAM167A, S1PR5, GAL3ST1, LRRC26, SLCO4C1, ANGPTL1, SLC7A5, C11orf96, ULBP1, SDR42E1, TSSK6, N4BP3, FAM111B, GLIS3, ZNF90, ECHDC3, LOC127814297, AKR1D1, MAPT, CGNL1, BASP1, HSPA8, ZG16, VLDLR, HSPA1B, WIF1, ADAM23, NUAK2, APBA1, MACROH2A2, SPINK4, KIRREL3, SLC6A9, JDP2, KLF2, BARX2, CYP17A1, SLC7A1, ADM2, HOXB9, IL15RA, SKIDA1, CD300LF, PCK2, TXNIP, LIMS2, IL11, SLC2A4, IFRD1, ASB4, NPFFR2, BEX2, PPP1R15A, BIK, KANTR, STC2, SENP8, CIMAP1B, SLC7A11, CLDN2, ZNF572, MTHFD2, TNFSF10, COXFA4L2, RPL17-C18orf32, PFKFB4, VNN1, PLA2G4C, CCNB1IP1, PLD6, CFH, NPHS1, ARHGAP40, GADD45A, ASNS, TNFRSF9, MSX1, HMGCS2, JUN, SCG2, ZEB2, HDAC9, TMEM268, UGT1A1, H3C15, HRK, OTC, SAA4, NDUFC2-KCTD14, OSBPL6, MAGEC1, PSAT1, TRIB3, FBLL1, CHAC1, AKR1C4, CORO7-PAM16, SH3BP2, MUC2, CCDC183, GPR158, AJUBA, UGT2B11, HSPA1A, XKR6, H1-0, CGA, WTIP, TMEM88
Column: 12885_2021_8967_MOESM1_ESM.docx-1-Gene_ID
Caption: Additional file 1

Genes (163): JDP2, NIBAN1, ADM2, NPFFR2, SLC2A4, CCN1, ALDH1L2, ARHGAP40, PRELID3A, FABP1, CCDC183, IL20RB, MAGEC1, GLIS3, BASP1, ECHDC3, DDIT3, ASNS, GADD45A, HSPA1A, APBA1, MX1, BARX2, FAM111B, SLC1A4, ZSCAN18, HSPA1B, DQX1, IL15RA, ANGPTL1, RRM2, GPR158, BEST1, IGFBP6, AKR1D1, CERS1, CIMAP1B, MACROH2A2, CGA, CHAC1, OSBPL6, KANTR, ADH1A, SLC7A11, DLK2, HDAC9, MSX1, TMEM88, CA9, HMGCS2, SCG2, FAM167A, FBXL16, PLD6, OTC, TUBE1, XKR6, SAA4, PFKFB4, CD300LF, BIK, LRRC26, ZNF572, AKR1C4, CORO7-PAM16, UGT2B11, ADAP1, COX7B2, ZG16, C4orf36, MAP1B, PSAT1, SLCO4C1, ARHGAP9, SENP8, PHLDA1, ZNF90, MTHFD2, NPHS1, BBC3, JAG1, SOCS2, HSPA8, SMOX, C11orf96, DNAH12, NKX2-8, H1-0, GAL3ST1, SLC3A2, H3C14, IFRD1, RPL17-C18orf32, NDUFC2-KCTD14, SDR42E1, KLF2, CGNL1, CYP17A1, TXNIP, ATF3, SLC7A5, PCK2, TNFSF10, ALOXE3, STC2, SLC6A9, SLC7A1, UGT1A1, TRIM36, COXFA4L2, ADHFE1, SESN2, SH3BP2, H3C15, MAPT, TGFB2, KIRREL3, TMEM268, TDO2, MUC2, ZEB2, CCNB1IP1, INHBE, BEX2, CLDN2, HRK, WTIP, NUAK2, N4BP3, RASIP1, FOSL1, SKIDA1, PPP1R15A, VNN1, S1PR5, CFH, SPINK4, VGF, FBLL1, TRIB3, IL11, ADAM23, TSSK6, ERN1, PLA2G4C, JUN, ULBP1, TNFRSF9, LIMS2, PURG, AKNA, HOXB9, WIF1, CPEB1, UGT2B10, AJUBA, VLDLR, ZNF385C, SERPINE1, ST6GAL1, LPXN, ASB4, PDZD4
Column: 12885_2021_8967_MOESM1_ESM.docx-1-Gene_Name
Caption: Additional file 1

Paper: PMC8590789
